Gene lists read by software from the paper's tables and supplementary files (Rummagene). Names were converted to human gene symbols, whatever the organism studied; row order is not kept.

Genes (129): ANLN, ASAP2, AK4, CLU, ITGA2, SLC16A3, CST6, KCNN4, ZNF185, PGK1, KRT19, LAMA3, TENT5C, FLNB, LAMB3, H2BC11, SLC2A1, KRT7, ENO2, CD48, TFAP2A, ABCB1, GJB6, IGF2BP3, SCEL, ITGB4, SLC17A4, IGF2BP2, CELSR1, TRIP13, NEK2, S100A2, ADM, EPHA2, MMP14, MUC16, MMP13, DSG2, NT5E, BMAL2, SDC4, CENPF, PTGES, KRT14, AP1S3, CCL19, AREG, MUC4, DCDC2, IRAK2, ITGB6, SEMA7A, DCBLD2, PLAAT3, H2BC21, GNA15, P4HA1, LOXL2, SLC4A4, COX6B2, FSCN1, LAMC2, C7, AMIGO2, GJB4, TSPAN7, NR1D1, SACK1A, DKK1, GJB2, SCN7A, PADI1, H3C10, EREG, SLC38A11, PAH, DSG3, C6, CRABP2, SELP, GAPDH, PDZK1, APOL1, AQP1, ADH1B, COL17A1, KRT17, TOP2A, PPL, PLAU, MBOAT2, LDHA, ECT2, TNNT1, ACKR1, HK2, MET, ITPR3, PFKP, COL7A1, UBE2C, FLT3, AKAP7, GATM, ITGA3, WNT7B, CDCP1, MELK, AHNAK2, KRT6A, ANXA8, KRT16, SERPINB5, TMT1A, GPR87, CDH3, H2AC13, TPX2, DLGAP5, MYOF, SACK1D, TNS4, CDA, SEMA4B, BCAR3, GZMK, SFN, FOXM1, MPZL2
Column: Table_2.xlsx-Table_S2-ID
Caption: 130 ODEGs were significantly associated with OS of patients with PDAC (P < 0.05) (**Table S2**)  Click here for additional data file

Genes (9): SLC38A11, GZMK, DCBLD2, SACK1A, BMAL2, DSG3, FOXM1, IGF2BP2, TPX2
Column: Table_1.xlsx-Sheet1-Table_S1_The_sequences_of_primers_for_the_nine_genes_of_our_model
Caption: The sequences of primers for the nine genes of our model were shown in **Table S1**  Click here for additional data file

Paper: PMC8677693
